Paper: PMC7883063
Gene lists read by software from the paper's tables and supplementary files (Rummagene). Names were converted to human gene symbols, whatever the organism studied; row order is not kept.

Column: RMV-31-1.nxml--Receptor
Genes (7): DPP4 ACE2 ANPEP AGTR2 ENPEP BSG NRP1
